Paper: PMC11490078
Source: Rummagene, which extracts columns of genes from supplementary tables. Genes are given as human symbols even where the study used another organism, and not in the table's order.

Column: 12931_2024_3008_MOESM1_ESM.docx-5-Gene; 12931_2024_3008_MOESM1_ESM.docx-6-Gene
Genes (9): ACTRT3, AP2A2, CD151, DSP, EPS8L2, MAPT, MUC5B, OR8U8, PMF1

Column: 12931_2024_3008_MOESM1_ESM.docx-7-probeID; 12931_2024_3008_MOESM1_ESM.docx-7-Gene
Genes (10): CD151, DSP, MAPT, MUC5B, PLEKHM1, PRH1, PRR4, SLC25A44, TAS2R20, THBS3
